Paper: PMC7164178
Source: Rummagene, which extracts columns of genes from supplementary tables. Genes are given as human symbols even where the study used another organism, and not in the table's order.

Column: 12943_2020_Article_1194.nxml--Disease
Caption: is another enzyme that can reversibly catalyse the phosphorolysis of uridine to uracil [162, 16**3**]  Aberrant mRNA modifications in diseasesFTOFTO decreases m6A frequency on MYC mRNA by limiting YTHDF2-mediated RNA decayMETTL3 promotes the translation of BCL2 and PTEN mRNA by upregulating m6A levels[111]METTL14 enhances the expression of MYB and MYC mRNA in AMLN.A.HDGFMETTL3 enhances the stability of ZMYM1 mRNA to accelerate EMT and metastasisMETTL3 reduces m6A on SEC62 with the help with MiR-4429SOCS2EGFRYAPEGFR/ TAZSUMOylated METTL3 promotes NSCLC by diminishing the amount of m6AYTHDF2 enhances 6PGD mRNA translation by binding to m6A sites uniquely in lung cancer cellsUSP7MZF1ADAM19Increased levels of ALKBH5 lead to decreased levels of m6A on FOXM1 mRNA and enhance protein translation, which predicts poor prognosisSOX2PTENKLF4/ NANOGEnhanced levels of m6A on HBXIP are attributed to increased METTL3 and promote the proliferation of breast cancer stem cellsBNIP3β-cateninHINT2ALKBH3ErbB2/ AKT1S1NSUN2DKC1ADAR1BLCAPDHFRPODXLUPP1
Genes (16): ADAR ADARB1 ZMYM1 METTL14 ALKBH3 NSUN2 METTL3 MYC YBX1 ALKBH5 FOXM1 YTHDF2 FTO LAMTOR5 YTHDF1 SEC62

Column: 12943_2020_Article_1194.nxml--Enzyme
Genes (20): ADAR DKC1 USP7 PODXL HDGF MZF1 SOCS2 YAP1 NSUN2 ALKBH3 FTO ADAM19 BNIP3 PTEN HINT2 EGFR UPP1 BLCAP SOX2 DHFR
